Source: Rummagene, which extracts columns of genes from supplementary tables. Genes are given as human symbols even where the study used another organism, and not in the table's order.

Genes (5): AFP, ALB, CYP3A4, GAPDH, TAT
Column: mmr-18-02-2009.nxml--Primer
Caption: Biosystems; Thermo Fisher Scientific, Inc. with the specific primer pairs and conditions listed in **Table I**  Sequences of primers used for reverse transcription-quantitative polymerase chain reactionALBAFPTATG-6PCYP3A4α1ATGAPDH

Paper: PMC6072226
